Paper: PMC3592402
Source: Rummagene, which extracts columns of genes from supplementary tables. Genes are given as human symbols even where the study used another organism, and not in the table's order.

Column: supp_gks1032_nar-01692-x-2012-File011.xlsx-differential_gene_TRIM71_in_HEK-genename
Caption: Supplementary Data
Genes (706): AASDHPPT, ABCA2, ABCG2, ACADL, ACOT1, ACOT2, ACOXL, ACP3, ACSL1, ACSS1, ACTL8, ACTR3B, ACVR1C, ACVR2B, ADAM15, ADAM21, ADAMTS2, ADAMTS9, ADAMTSL1, ADAMTSL3, ADGRE2, ADGRG2, ADGRL1, ADORA2B, AFF2, AGA, AGO1, AHNAK2, AJUBA, AKR1C2, ALDH1L2, ALS2, AMHR2, AMMECR1, AMY1A, AMY2B, ANAPC16, ANGPT2, ANK1, ANKRD29, ANKRD31, ANKRD7, ANOS1, ANXA1, AOC3, APLF, APOBEC3B, AQP4, ARHGAP20, ARHGAP42, ARHGEF37, ARHGEF9, ARID3B, ARL4C, ARRDC3, ARRDC4, ASNS, ATF2, ATG16L1, ATL2, ATP1A3, AXIN2, B3GNT5, BACE2, BAMBI, BHLHE41, BMP2, BMP3, BMPER, BSPRY, C14orf39, C18orf54, C1RL, C2orf69, C6orf132, C6orf163, C6orf89, CA2, CAB39L, CACNA1D, CALB1, CALCB, CAMK2B, CARS1, CASD1, CAT, CAV2, CBS, CCBE1, CCDC146, CCDC150, CCDC80, CCNA1, CCND3, CCNE2, CD109, CD200, CDA, CDC25B, CDC42EP1, CDH1, CDH3, CDH4, CDHR3, CDK6, CDK8, CDRT4, CEP15, CEP152, CERKL, CFAP44, CFAP69, CGREF1, CHAC1, CLDN1, CLDN7, CLHC1, CLMP, CLU, CLUL1, CLVS2, CNNM1, CNNM2, COL12A1, COL21A1, COL2A1, COL6A6, COLEC12, COQ10B, COQ9, CORO1A, CPEB1, CPM, CPPED1, CRYL1, CSRP1, CTH, CTSV, CWC22, CXCL12, CXCL16, CYBRD1, CYP1B1, CYP4X1, DAB1, DCDC2, DCK, DCUN1D3, DDAH2, DDIT3, DDIT4, DENND11, DENND6A, DNAH14, DNAJB1, DNAJB4, DNAJC15, DNAJC16, DPP4, DRC4, DSC2, DSC3, DUSP4, DUSP5, E2F5, E2F7, ECHDC2, ECHDC3, EDEM1, EDIL3, EEF1A2, EIF4EBP1, ELF4, ELMO1, ELOVL6, EMP3, ENC1, ENOSF1, EOMES, EPAS1, EPB41L4A, EPB41L5, EPCAM, EPHA4, EPHB1, ERCC6L, ESRP1, ESS2, ESYT3, ETNK2, ETS1, ETV1, EVA1C, F2RL2, F8A1, FABP5, FAM111B, FAM117B, FAM149A, FAM3C, FAM50B, FANCF, FBN2, FBXL13, FERMT1, FEZ1, FLI1, FLT1, FN1, FNDC3B, FOXP2, FRZB, FSTL1, FSTL4, FZD6, FZD7, GABPB2, GABRA5, GABRB3, GAGE12G, GAL, GALNT13, GALNT14, GALNT6, GALNT8, GATM, GBE1, GDF11, GFRA3, GGACT, GHR, GJB2, GK, GLB1L2, GLB1L3, GLCE, GLS, GLS2, GLTP, GLYATL2, GNAO1, GNG4, GPM6A, GPR12, GPR180, GPR50, GPRIN3, GPT2, GPX8, GREB1, GRIA3, GSAP, GSTO2, GULP1, GXYLT2, H1-0, H2AC13, H2AC15, H2AC16, H2AC17, H2AC8, H2BC17, H2BC18, H3C10, H3C11, H3C7, H4C12, H4C14, H6PD, HAS2, HAX1, HEG1, HERPUD1, HLA-DQB1, HMCN1, HOXA1, HOXA2, HOXA5, HOXA6, HPGD, HSDL2, HSPB8, HTATIP2, ID2, ID4, IDH1, IDH2, IDNK, IFI16, IFI30, IFI44L, IFITM3, IGDCC3, IGF1R, IKZF3, IL12RB2, IL20RA, INA, INHBE, IPMK, IRF6, ITGA2, ITGAV, ITPR3, JAG2, JAM2, JCAD, JDP2, KANSL1L, KAT2B, KBTBD8, KCNA3, KCNA6, KCNJ2, KCNJ3, KCNK2, KCTD12, KDR, KIAA0040, KIAA1549L, KIF1A, KIF5C, KIT, KLHL14, KMT5A, KPNA5, LAMA2, LAMA3, LAMC2, LCP1, LDLR, LDOC1, LIN7A, LIPG, LPAR6, LPL, LRAT, LRP2, LRRC17, LRRK1, LSM14B, LYPLA2, MAB21L1, MAFG, MAL2, MAP1A, MAP2, MAP7D2, MAP9, MAPK13, MAPK6, MARVELD3, MBD5, MBNL2, MBNL3, MCMDC2, MEGF9, MEIOC, METAP1D, MID1IP1, MINAR1, MKNK2, MLKL, MMP2, MORC4, MPZL3, MR1, MRAS, MUC16, MYB, MYOF, N4BP2, NACC1, NALCN, NAP1L3, NBEA, NCR3LG1, NDNF, NDRG1, NEBL, NEFL, NFAT5, NFIB, NHSL1, NMU, NOS1, NPC1L1, NQO1, NR6A1, NRBP1, NRIP3, NRN1, NRSN2, NSG1, NUDT7, NUPR1, NXPH4, OAS3, OGDHL, OGFRL1, OLFM2, OLFML3, OPN3, OR2A7, OR51E1, OTUB2, OTULINL, OXGR1, P2RX5, PAG1, PAQR5, PCDH19, PCDH20, PCDHB2, PCDHB5, PCK2, PCP4L1, PDE8B, PEX2, PGM2L1, PHGDH, PHLDB2, PIEZO1, PIP5K1B, PKDCC, PLA2G7, PLAGL1, PLCH1, PLEK2, PLIN2, PLP2, PLXDC2, PLXNA2, PLXNB2, PMFBP1, PNMA2, POLE3, PPDPF, PPFIA2, PPP1R14A, PPP1R1C, PPP2R2C, PPP2R3A, PRAME, PRDM1, PRELID2, PRKCB, PRKG2, PROX1, PRPH, PRPS2, PRR15L, PRRG4, PRSS35, PRTFDC1, PRTG, PSAT1, PTCHD1, PTGER2, PTPRU, PTPRZ1, PUS10, PXDN, PXMP2, PYCR1, PYROXD1, QPCT, QRFPR, R3HDM2, RAB25, RAB27B, RAB32, RAB3C, RAB8B, RAPGEFL1, RASGRP3, RASL11B, RASSF5, RBFOX3, RBP4, RBP7, REC8, REEP3, RFESD, RFLNB, RIBC2, RIMS2, RIPPLY3, RLIG1, RNF122, ROBO2, RPS6KA2, RPS6KB2, RWDD2B, RXRB, RYR2, S100A10, SACK1B, SAMD9, SCIN, SCN11A, SCN9A, SCUBE2, SDC4, SERINC2, SERINC5, SERPINB9, SERPINE2, SERPINF1, SERTAD3, SESN2, SFRP2, SFXN2, SFXN3, SGK1, SGMS2, SHMT2, SKIL, SLC15A1, SLC16A6, SLC16A7, SLC1A4, SLC24A2, SLC25A1, SLC26A7, SLC27A6, SLC2A14, SLC2A3, SLC3A2, SLC43A1, SLC46A3, SLC60A1, SLC6A11, SLC6A9, SLC7A1, SLC7A11, SLC7A3, SLC7A5, SLCO4C1, SLIT3, SLITRK3, SMAD7, SMAD9, SOX5, SPAG6, SPARC, SPATA18, SPEN, SPIN4, SPINK4, SPINT2, SPOPL, SRR, STAT5B, STC2, STOM, STX3, STXBP6, SULT1C2, SULT1C4, SULT4A1, SWT1, SYT6, SYTL5, TAF1A, TAS2R10, TAS2R13, TAS2R8, TC2N, TCF19, TENM1, TFAP2A, TFPI, TFPI2, TGFB2, THBS4, TIFA, TK1, TLCD4, TM2D2, TM6SF1, TMBIM1, TMC5, TMED8, TMEM108, TMEM132B, TMEM150A, TMEM154, TMEM185A, TMEM266, TMEM268, TMEM45B, TMSB15A, TMSB4X, TMX4, TOX, TOX3, TP53BP1, TPD52L1, TPST1, TRAF3IP2, TRAM1L1, TRIB3, TRIM71, TSHZ2, TSPO, TTC39A, TTC39B, TTC6, TXNIP, UGT3A2, ULBP1, ULK2, UNC5C, UQCRQ, USP38, VAV1, VDR, VEGFA, VIPR1, VLDLR, VN1R1, VSNL1, WIF1, WWTR1, XCL1, YARS1, YY2, ZBED3, ZBTB20, ZBTB41, ZCCHC12, ZEB1, ZEB2, ZFP28, ZFP82, ZFP90, ZIC1, ZIK1, ZNF100, ZNF117, ZNF136, ZNF140, ZNF160, ZNF22, ZNF229, ZNF239, ZNF25, ZNF253, ZNF28, ZNF32, ZNF334, ZNF354A, ZNF362, ZNF429, ZNF43, ZNF468, ZNF470, ZNF471, ZNF486, ZNF501, ZNF502, ZNF506, ZNF525, ZNF528, ZNF532, ZNF568, ZNF573, ZNF577, ZNF582, ZNF583, ZNF595, ZNF597, ZNF605, ZNF606, ZNF607, ZNF610, ZNF611, ZNF616, ZNF625, ZNF649, ZNF66, ZNF677, ZNF681, ZNF682, ZNF711, ZNF717, ZNF726, ZNF737, ZNF738, ZNF761, ZNF765, ZNF772, ZNF793, ZNF808, ZNF816, ZNF829, ZNF83, ZNF836, ZNF841, ZNF879, ZNF90, ZNF91, ZNF93, ZRANB3, ZSCAN18
